Gene lists read by software from the paper's tables and supplementary files (Rummagene). Names were converted to human gene symbols, whatever the organism studied; row order is not kept.

Genes (7): BAG6 C6orf47 GPANK1 CLIC1 MSH5 WHR1 PRB3
Column: pgen.1010025.s007.xlsx-S2_Fig-Unnamed_1
Caption: 161, 110, 126, 74, 90. Scale bar = 5 μm in all panels. See **S1 Table**  Underlaying numerical data of graphs.(XLSX)  Click here for additional data file

Paper: PMC8820600
